Gene lists read by software from the paper's tables and supplementary files (Rummagene). Names were converted to human gene symbols, whatever the organism studied; row order is not kept.

Genes (18): CDH1, CDH2, CTNNA1, CTNNB1, CTNND1, FN1, FOXC2, MET, MMP2, MTA1, MTA2, NME1, OCLN, PLAU, PLAUR, SERPINB5, TIMP1, VIM
Column: 13058_2014_429_MOESM1_ESM.pdf-0-Gene
Caption: The patient cohort used herein consists of **1**  Additional file 1: (A) Histopathological scoring. (B) qPCR primer sequence.(PDF 96 KB)

Genes (7): CDH1, CDH2, CTNNA1, CTNNB1, FOXC2, MET, TFF3
Column: 13058_2014_Article_429.pdf-4-Unnamed_0

Genes (7): NME1, OCLN, PLAU, PLAUR, SERPINB5, TIMP1, VIM
Column: 13058_2014_Article_429.pdf-5-MTA2

Paper: PMC4303111
